Source: Rummagene, which extracts columns of genes from supplementary tables. Genes are given as human symbols even where the study used another organism, and not in the table's order.

Genes (33): ADAM15, ASH1L, CKS1B, CLK2, DAP3, DCST1, DCST2, DPM3, EFNA1, EFNA3, EFNA4, ENTREP3, FDPS, FLAD1, GBA1, HCN3, KCNN3, KRTCAP2, MSTO1, MTX1, MUC1, PBXIP1, PKLR, PMVK, PYGO2, RUSC1, SCAMP3, SHC1, SLC50A1, THBS3, TRIM46, YY1AP1, ZBTB7B
Column: 125_2026_6800_MOESM2_ESM.xlsx-ESM_Table_11-Unnamed_12; 125_2026_6800_MOESM2_ESM.xlsx-ESM_Table_11-Unnamed_13

Genes (5): APOE, CELSR2, LMOD1, LPL, WARS1
Column: 125_2026_6800_MOESM2_ESM.xlsx-ESM_Table_16-Unnamed_12; 125_2026_6800_MOESM2_ESM.xlsx-ESM_Table_16-Unnamed_15; 125_2026_6800_MOESM2_ESM.xlsx-ESM_Table_16-Unnamed_19

Paper: PMC13541793
